Paper: PMC10683355
Gene lists read by software from the paper's tables and supplementary files (Rummagene). Names were converted to human gene symbols, whatever the organism studied; row order is not kept.

Column: 12872_2023_Article_3602.nxml--Gene
Caption: Extraction Reagent (R401-01). The cDNA was obtained according to the protocol of HiScript II (R**2**)  Primers in this work are listedcircHIPK3SMASM22αRUNX2OPGSIRT1PGC-1αMFN2GAPDH
Genes (6): GAPDH MFN2 RUNX2 SIRT1 SMN1 TNFRSF11B
